Paper: PMC9843967
Gene lists read by software from the paper's tables and supplementary files (Rummagene). Names were converted to human gene symbols, whatever the organism studied; row order is not kept.

Column: 12967_2023_3883_MOESM1_ESM.docx-1-Primers_used_for_quantitative_RT-PCR
Caption: set from the CGGA (http://www.cgga.org.cn/) database was used as an independent validation set, involving **1**  Additional file 1: Table S1. Clinical characteristics of the three data sets. Table S2. shRNA sequence used in this study. Table S3. Primers sequence used in this study. Table S4. Antibodies used in this study
Genes (8): DCST2 SLC6A3 SBSPON ITPRID1 EREG GAPDH UNCX ETV3L

Column: 12967_2023_3883_MOESM1_ESM.docx-2-Name
Genes (9): CD274 GAPDH CD99 PTX3 FDX1 UNCX VEGFA SLC6A3 EREG
